Paper: PMC6164576
Source: Rummagene, which extracts columns of genes from supplementary tables. Genes are given as human symbols even where the study used another organism, and not in the table's order.

Column: ijms-19-02500.nxml--Transcription_Factor
Caption: found to be significantly correlated with at least one phenotype at FDR < 0.05 (**Table 6**)  Correlation of significant miRNA–mRNA pairs with phenotypesSTX3APBB3C14orf28MXD1PPP1R15BQARSSLC20A1THTPATP53CTDSP1DGCR2HLTFHNRNPA1ICA1ILF2MAFFMGME1MTA1PPP2R5CRHBDD2RHPN2SESN1SFT2D1SPRY2SRSF2UTP6ZFAND5ACVR1ARL15CCNT2CLIC2ERGFAM114A1FAM8A1FAR1IVNS1ABPLBRLIMA1NRROSPOLR2ARRN3SETD2SLC38A2THAP2UBE4AZDHHC17ZNF175RBM4BCAMK2DALG13GALNT5RPL11TMEM159TRA2BFAM107BZNF623CHST1EIF5FARP1GRHL2LONP2PRKAR1ASPIN1SPROTTRIB3ZCCHC3CPPED1DOLPP1EIF1ADLY6ENUDT16QDPRSBSPONHPGD
Genes (35): MEF2A, CREM, E2F6, SMAD4, TEAD4, LEF1, HIF1A, ZBTB16, ELK4, SRF, THRB, GTF2I, NRF1, ATF2, SP1, ATF4, IRF8, PITX1, EGR1, NFATC1, MAX, PPARG, CBFB, NFYA, HINFP, TP53, PLAU, SP4, FOXJ1, CEBPD, E2F1, HNF1A, SPI1, STAT3, GATA1

Column: ijms-19-02500.nxml--Gene_Symbol
Genes (72): CAMK2D, THAP2, LONP2, APBB3, ILF2, SETD2, MTA1, FAR1, CLIC2, HPGD, QDPR, POLR2A, HLTF, ACVR1, RPL11, LY6E, FAM114A1, NRROS, THTPA, ZNF623, SLC38A2, CTDSP1, SFT2D1, ERG, TP53, PPP2R5C, RRN3, RHBDD2, ZNF175, MXD1, MAFF, CPPED1, SPRY2, ZCCHC3, FAM107B, GALNT5, PRKAR1A, DORIP1, SESN1, SLC20A1, RHPN2, IVNS1ABP, SPIN1, UBE4A, RBM4B, LIMA1, PPP1R15B, LDAF1, GRHL2, LBR, CHST1, EIF1AD, EIF5, NUDT16, ALG13, ZFAND5, FAM8A1, STX3, TRA2B, ICA1, MGME1, DGCR2, TRIB3, ARL15, UTP6, DOLPP1, ZDHHC17, SBSPON, SRSF2, FARP1, HNRNPA1, CCNT2
